Gene lists read by software from the paper's tables and supplementary files (Rummagene). Names were converted to human gene symbols, whatever the organism studied; row order is not kept.

Genes (9): ARHGAP30, SH3KBP1, EEF2, PSMD2, AP1G1, VPS41, BLTP2, ACTB, CALM1
Column: 12864_2016_Article_2547.nxml--Gene_symbol
Caption: of significance (adj. p-value < 0.01). The top 10 transcripts are shown in Table **7**  Top 10 transcripts for the PIF analysis based on adjusted p-value. The transcript ID, gene symbol and gene are shown, together with the adjusted p-value and the PIF scoreACTBEEF2ARHGAP30CALM1SH3KBP1PSMD2AP1G1VPS41C19ORF50KIAA0100

Paper: PMC4782518
